Paper: PMC11726338
Gene lists read by software from the paper's tables and supplementary files (Rummagene). Names were converted to human gene symbols, whatever the organism studied; row order is not kept.

Column: noae148_suppl_supplementary_tables_1-4_figures_1-21.docx-2-Rat_Primers_for_qPCR
Genes (40): CCND1 CD44 CXCR4 DNMT1 DNMT3A DNMT3B DPPA4 EGF EGFR FGF6 FOS FZD1 FZD4 GAPDH HAT1 JUN KLF4 KMT2A KMT2E MMP10 MMP16 MMP3 MMP9 NANOG NOTCH1 NSD1 NSD3 PHF8 POU5F1 PTTG1 RRAS SETD1A SETD2 SETD3 SETD5 SNAI1 SOX2 SOX7 TET2 TWIST1
